Paper: PMC6751153
Gene lists read by software from the paper's tables and supplementary files (Rummagene). Names were converted to human gene symbols, whatever the organism studied; row order is not kept.

Column: 449_2019_Article_2158.nxml--Cultivation
Caption: Ten cultivations were performed (Table **2**)  Performed cultivations with and without technical failuresC1–C4C5C6C7C8C9C10
Genes (5): C12orf57, C5, C6, C7, C9
